Gene lists read by software from the paper's tables and supplementary files (Rummagene). Names were converted to human gene symbols, whatever the organism studied; row order is not kept.

Genes (9): MIP, PKD1, GUCY1A1, FES, HNF1A, PRPH2, LDLR, GIGYF1, GCK
Column: Supplemental_Table_S1.xlsx-Sheet1-Gene

Paper: PMC12667389
